Gene lists read by software from the paper's tables and supplementary files (Rummagene). Names were converted to human gene symbols, whatever the organism studied; row order is not kept.

Genes (249): ABAT ABCC1 ACACA ACHE ACP3 ADCYAP1 ADH1C ADIPOQ ADRA1A ADRA1B ADRA1D ADRA2A ADRA2B ADRA2C ADRB1 ADRB2 AHR AHSA1 AKR1C1 AKR1C3 AKT1 APOB APOD AR ATP5F1B BAX BCL2 BCL2L1 BIRC5 CA2 CACNA1S CACNA2D1 CASP1 CASP3 CASP7 CASP8 CASP9 CAT CAV1 CCL2 CCNA2 CCNB1 CCND1 CD40LG CDC37 CDKN1A CES1 CHEK1 CHEK2 CHRM1 CHRM2 CHRM3 CHRM4 CHRM5 CHRNA2 CHRNA7 CHUK CLDN4 COL1A1 COL3A1 CRP CTNNB1 CTRB1 CTSD CXCL10 CXCL11 CXCL2 CXCL8 CYCS CYP1A1 CYP1A2 CYP1B1 CYP2B6 CYP2C9 CYP3A4 DCAF5 DIO1 DPP4 DRD2 DRD4 DRD5 DUOX2 E2F1 E2F2 EGF EGFR EGLN1 EIF6 ELK1 ERBB2 ERBB3 ESR1 ESR2 F3 F7 FASLG FASN FN1 FOS FOSL1 FOSL2 GABRA1 GABRA2 GABRA3 GABRA5 GABRA6 GJA1 GOT1 GRIA2 GSK3B GSR GSTM1 GSTM2 GSTP1 HAS2 HERC5 HIF1A HK2 HMGCR HMOX1 HSD3B1 HSD3B2 HSF1 HSPB1 HTR2A HTR2C HTR3A ICAM1 IFNG IGF2 IGFBP3 IKBKB IL10 IL1A IL1B IL2 IL4 IL6 INSR IRF1 KCNH2 KCNMA1 KDR KLF7 LDLR LTA4H MAOA MAOB MAP2 MAP2K4 MAPK1 MAPK10 MAPK14 MAPK3 MAPK8 MCL1 MGAM MMP1 MMP10 MMP2 MMP3 MMP9 MPO MT-ND6 MTTP MYC NCF1 NCOA1 NCOA2 NFATC1 NFE2L2 NFKBIA NKX3-1 NOS2 NOS3 NOX5 NPEPPS NQO1 NR1I2 NR1I3 NR3C1 NR3C2 ODC1 OLR1 OPRD1 OPRM1 PARP1 PCOLCE PDE10A PGR PIK3CG PKIA PLAT PLAU PLB1 PNP PON1 POR PPARA PPARD PPARG PRKCA PRKCB PRKCD PSMD3 PSMG1 PTEN PTGER3 PTGS1 PTGS2 PYGM RAF1 RASA1 RASSF1 RB1 RELA RUNX1T1 RUNX2 RXRA RXRB RXRG SCN5A SELE SERPINE1 SIRT1 SLC2A4 SLC6A2 SLC6A3 SLC6A4 SLPI SOAT1 SOAT2 SOD1 SPP1 SREBF1 STAT1 STAT3 TDRD7 TEP1 TGFB1 THBD TNF TOP1 TOP2A TP53 UGT1A1 VCAM1 VEGFA XDH
Column: mmc1.xls-Sheet1-Xiao-Chai-Hu-Tang_targets

Genes (353): ABCC1 ACE ADAM29 ADD1 ADGRV1 AFG3L2 AGT AIFM1 AKT1 ALB AMOT ANGPT2 ANO1 APLN AQP2 AQP6 ARSG ATM ATP11A ATP1A2 ATP1A3 ATP2B2 ATP6V0E1 ATXN1 ATXN2 ATXN7 BAP1 BCL2L1 BDNF BPGM BRAF BRD1 BSND C10orf105 CA9 CACNA1A CACNA1B CACNA1C CACNA1D CACNA1E CACNA1F CACNA1G CACNA1H CACNA1S CACNB4 CADM1 CADM2 CAV1 CAV2 CAV3 CBS CCDC50 CCDC80 CCL3 CCND1 CD4 CD44 CDH23 CDH5 CDKN2A CEACAM16 CEP250 CEP78 CHGA CHGB CHST3 CIB2 CLCN2 CLCNKB CLRN1 CNTNAP2 COCH COL11A1 COL11A2 COMT COQ6 CRB1 CSF2 CTNNB1 CUL2 CYP11B1 CYP11B2 DIABLO DKK1 DLST DNMT1 DNMT3A DSPP DTNA EFEMP1 EGFR EGLN1 EGR1 EIF5B ELOB ELOC ELP1 ENO2 EPAS1 EPB41 EPB41L3 EPHA10 EPOR ERBB2 ETV5 ETV6 EYA4 EZR FANCD2 FAS FGF14 FGFR1 FGFR3 FH FLCN FOXI2 GAPDH GAST GATB GDNF GFAP GJB2 GJB3 GJB6 GLA GPHN GREB1L GRM1 GSTM1 GSTP1 HGS HIF1A HMGA2 HNRNPH2 HRAS HRH4 HSPA4 HSPA8 IDUA IFNA1 IFNA2 IFNG IGF1 IGF1R IL10 IL11 IL13 IL1A IL1B IL3 IL4R IL6 INHA INSL6 ITPR1 JAK1 JAK2 KCNA1 KCNA2 KCNA4 KCNAB1 KCNC3 KCND3 KCNE1 KCNE3 KCNJ5 KCNK18 KCNQ1 KCNQ4 KIF1B KIT KITLG KRT79 LATS1 LATS2 LGI1 LHFPL5 LOXHD1 LSAMP LZTR1 MAP2K3 MAX MAZ MBP MDH2 MED30 MEN1 MET MFN2 MIP MMP1 MPL MPO MSN MYC MYH14 MYO15A MYO3A MYO6 MYO7A NAGA NEFL NF1 NF2 NHERF1 NOTCH3 NPIPA5 NPS NPY NR3C2 NRP1 NTF3 OC90 OCM2 OSBPL2 OTOA OTOF OTOG OTOL1 OTOP1 OTOS OXTR P2RX2 PCDH15 PDE5A PDGFB PDGFRA PDGFRB PDYN PENK PEX6 PIK3CA PIK3CG PJVK PKD1 PMP22 PNKD PNMT POLR1C POLR2A POMC POU3F4 POU4F3 PRKCB PRKCG PROM1 PRRT2 PSAP PTEN PTGS1 PTK2 PTPN11 PXN RAF1 RARB RASSF1 RBX1 RCOR1 RDX REN RERGL RET RPL36A-HNRNPH2 S1PR1 SAV1 SCN1A SCN2A SCN9A SCYL3 SDCBP SDHA SDHAF2 SDHB SDHC SDHD SELP SEMA3D SHISA9 SHROOM2 SLC12A2 SLC12A3 SLC17A8 SLC18A1 SLC18A2 SLC1A3 SLC1A6 SLC25A11 SLC26A4 SLC26A5 SLC2A1 SLC39A14 SLC44A2 SLC44A4 SLC6A2 SLC6A4 SMARCB1 SMARCE1 SMO SOD1 SP1 SPTBN1 SPTBN2 SST STAT1 STAT3 STC1 STOML3 STRC SUFU SYP SYT16 TACR1 TANGO2 TBCEL-TECTA TCHP TECTA TERT TET2 TGFB1 TGFBR2 TGIF1 TH THBD THOC1 THPO TIE1 TIMCC TIMP1 TMC1 TMEM127 TMIE TMPRSS3 TNC TNF TNFRSF1A TNRC6B TP53 TRAF7 TSC2 TSPO TTF2 UBR4 USH1C USH1G USH2A VEGFA VHL VHLL VWF WFS1 WHRN XKR6 ZNF655
Column: mmc2.xls-Sheet1-Tinnitus_targets

Genes (38): ABCC1 AKT1 BCL2L1 CACNA1S CAV1 CCND1 CTNNB1 EGFR EGLN1 ERBB2 GSTM1 GSTP1 HIF1A IFNG IL10 IL1A IL1B IL6 MMP1 MPO MYC NR3C2 PIK3CG PRKCB PTEN PTGS1 RAF1 RASSF1 SLC6A2 SLC6A4 SOD1 STAT1 STAT3 TGFB1 THBD TNF TP53 VEGFA
Column: mmc3.xls-Sheet1-Repeat_targets

Genes (33): ABCC1 AKT1 BCL2L1 CAV1 CCND1 CTNNB1 EGLN1 ERBB2 GSTM1 GSTP1 HIF1A IFNG IL10 IL1B IL6 MMP1 MPO MYC NR3C2 PIK3CG PRKCB PTEN PTGS1 RAF1 RASSF1 SLC6A4 SOD1 STAT1 STAT3 THBD TNF TP53 VEGFA
Column: mmc4.xls-Sheet1-Unnamed_40; mmc4.xls-Sheet1-Unnamed_41

Paper: PMC11417242
